Paper: PMC12015240
Gene lists read by software from the paper's tables and supplementary files (Rummagene). Names were converted to human gene symbols, whatever the organism studied; row order is not kept.

Column: 41598_2025_Article_97984.nxml-Table_3-Gene
Genes (10): SERPINB5, FAP, TRIM29, NCAM1, CALD1, GAP43, GPRC5A, CHGA, SYN2, LPAR1
